Paper: PMC11925169
Source: Rummagene, which extracts columns of genes from supplementary tables. Genes are given as human symbols even where the study used another organism, and not in the table's order.

Column: mmc2.xlsx-OA_SF_mucins_identified-Mucin-domain_glycoprotein_gene_name
Genes (39): SPEN, DAG1, NPSR1, CADM1, CD248, PODXL, CD55, LTBP3, MCAM, ANK2, LPA, PTPRC, TIMD4, CD34, LAMP2, VCAN, LYPD3, OMG, PI16, HEG1, CD300LG, LYVE1, VASN, CD44, MEGF9, GP1BA, MXRA5, FN1, VSIG4, HCN1, PRG4, CDHR5, C1orf56, NID2, MUC16, SVEP1, ABI3BP, KNG1, HGFAC

Column: mmc2.xlsx-OA_plasma_mucins_identified-Mucin-domain_glycoprotein_gene_name
Genes (39): ABI3BP, GP1BA, MEGF8, FN1, ANK2, MXRA5, CD248, PODXL, CD300LG, TIMD4, CADM1, CDHR5, LYPD3, PRG4, VCAN, CD34, HGFAC, PTPRC, MUCL1, DAG1, PI16, LPA, ASAH2, C1orf56, LYVE1, LAMP2, VASN, CD55, MEGF9, CD93, FCAMR, HEG1, MMRN1, MCAM, CD44, SDC1, MUC20, KNG1, MUC1
